Paper: PMC9489773 (part 1 of 2)
Gene lists read by software from the paper's tables and supplementary files (Rummagene). Names were converted to human gene symbols, whatever the organism studied; row order is not kept.

Column: 41421_2022_459_MOESM19_ESM.xlsx-Sheet1-Unnamed_3
Caption: reflected common expression programs that varied within multiple samples (Fig. 4a and Supplementary Table **S9**)  Supplemental Tab S9
Genes (43): RPS8 IRF1 POLR2L RPL12 TF MIEN1 RPS6 EMP1 TUBA1B MICOS10 JUN ANGPTL4 IGFBP2 STMN1 ECRG4 MGP FTH1 C1QTNF3 SOCS3 TNFRSF12A H2AZ1 TUBB2A ZFP36 ARPC1B EEF1B2 COX5B MT2A NNMT FOSB TPD52L1 PTTG1 LRRC75A KLF6 HLA-DRA CAPZA2 IGFBP7 BEX3 SCRG1 SERPINE2 HLA-A CLU NUCLEOLIN RPL26

Column: 41421_2022_459_MOESM19_ESM.xlsx-Sheet1-Unnamed_4
Caption: reflected common expression programs that varied within multiple samples (Fig. 4a and Supplementary Table **S9**)  Supplemental Tab S9
Genes (44): BPIFA1 TUBA1B CD63 UQCR10 C1QA POLR2L KLF6 FOSB HSPE1 SPP1 C11orf96 ACTB ZFP36 ST13 LGALS3BP COL2A1 RPL26 NNMT CRYAB MT1X S100A6 APOE EEF1B2 PTTG1 SERF2 GADD45B H2AZ1 RPL5 TMED9 SOD2 RPS8 IFITM3 JUN TMSB4X CHI3L1 FOS TM4SF1 SERPINE1 RPS18 S100A1 WWP2 GOLGB1 SNCG HOPX

Column: 41421_2022_459_MOESM19_ESM.xlsx-Sheet1-Unnamed_5
Caption: reflected common expression programs that varied within multiple samples (Fig. 4a and Supplementary Table **S9**)  Supplemental Tab S9
Genes (49): TNFRSF12A H2AZ1 CCL3L1 TRIB1 PNISR C1orf122 MGST1 PLEKHH2 RPS3 KRT19 CEBPD KLF4 FOSB TGFBI RPL14 HSPB1 HLA-A MRGPRX3 FTH1 GUSB SNX3 EGR1 RPS10 RPL18A RARRES2 MFGE8 WSB1 EMP1 KLF2 KRT17 RPS6 IGFBP2 GADD45A EXOC1L SOCS3 GADD45B ATP5MF CHI3L2 CCL4L2 COXFA4 SUMO2 RGS2 TUBA1B DDX17 JUNB DST UBE2S RPS23 UQCRQ

Column: 41421_2022_459_MOESM19_ESM.xlsx-Sheet1-Unnamed_6
Caption: reflected common expression programs that varied within multiple samples (Fig. 4a and Supplementary Table **S9**)  Supplemental Tab S9
Genes (49): TMSB4X RPL5 RARRES2 ZFP36L2 HMGB2 SDHB LGALS1 BRD2 UTRN KLF4 PTMA YWHAE HMGN2 HLA-DPB1 DDX5 JUNB UCHL1 CXCL8 RPL10A OST4 HLA-C CAPG SON UQCR10 COL5A2 PNISR RPS3A APOE EZR SOCS3 RPL31 UQCRQ RPS8 FTH1 JUN BPIFB1 HLA-B TUBB CCN1 ATP6V1F CHI3L1 SLC20A1 EMP3 STMN1 RPL30 DST ACTG1 VMP1 PRDX4

Column: 41421_2022_459_MOESM19_ESM.xlsx-Sheet1-Unnamed_7
Caption: reflected common expression programs that varied within multiple samples (Fig. 4a and Supplementary Table **S9**)  Supplemental Tab S9
Genes (53): IFITM3 CD74 UBE2S TPR TMSB10 HMGB2 P4HB PTTG1 COXFA4 C19orf33 KRTCAP2 CA3 IRF1 SON UQCRQ S100B PDIA3 SERPINB3 GPNMB SLPI RPL5 AZIN1 RRAD RPL26 NR4A1 RPL9 RPL7A C1QB WSB1 AKAP9 HLA-C ZFP36 KLF4 KLF6 GADD45B HLA-B JUND ECRG4 CRYAB ACTB BTF3 IER2 SOD2 TNFRSF12A COX6B1 RPL34 COL1A2 CKS1B TUBA1B ATP5IF1 TUBA1C DDX17 UCP2

Column: 41421_2022_459_MOESM19_ESM.xlsx-Sheet1-Unnamed_8
Caption: reflected common expression programs that varied within multiple samples (Fig. 4a and Supplementary Table **S9**)  Supplemental Tab S9
Genes (55): HES1 S100B CLEC18A CD151 VAMP5 PKM EMP3 KLF2 LMNA RPL7A ANXA2 NPC2 H1-2 COXFA4 HMGN2 HAPLN1 PDE1A SLPI CXCL2 MGARP ZFP36L1 NAGK PNISR LUC7L3 ARL6IP1 TUBB4B DTYMK AKAP9 RPS8 MAP2K3 RACK1 RPL12 BTG2 COX7A1 KRT18 MYDGF TAGLN2 HSPA5 RPS6 HSPA1A COX7A2 CCL3 CD24 TMED2 ITGA10 STAU2 DSP RPS23 C3 MYADM LGALS1 IER2 UQCR10 IGFBP7 FTH1

Column: 41421_2022_459_MOESM19_ESM.xlsx-Sheet1-Unnamed_9
Caption: reflected common expression programs that varied within multiple samples (Fig. 4a and Supplementary Table **S9**)  Supplemental Tab S9
Genes (55): DDX17 EEF1B2 SCGB1A1 B2M ZFP36 TUBA1B IGFBP6 APOD JUNB FOSB HMGB2 COPE RPL30 SON TMSB4X ID1 TMEM59 RPL14 JUND BBLN PTMS FTL RPL7 PLEKHH2 TGFBI FTH1 HLA-F PSMB9 CDKN2A AKAP12 CD99 SPP1 TUBB HSP90B1 GTF2H5 VAMP5 ATF3 EIF3A MEAF6 HSPA1A EMP1 MGLL ARL6IP1 SH3BGRL3 GLUL NDUFB3 CKS1B VMP1 HNRNPA1 ATP5F1E RPS6 ACTB RPS3A HNRNPH1 KLHL21

Column: 41421_2022_459_MOESM19_ESM.xlsx-Sheet1-Unnamed_10
Caption: reflected common expression programs that varied within multiple samples (Fig. 4a and Supplementary Table **S9**)  Supplemental Tab S9
Genes (49): RPL23A RPS13 SELENOP LMNA HLA-DPA1 UBL5 MARCKS RPL13 AZIN1 RPS23 SH3BGRL3 DST NOP53 LAPTM4A SELENOW DUSP1 PCNA CKS1B MRGPRX3 SERPINE2 CALM1 ACTB HNRNPU RPN2 CST3 RBM39 HLA-A EGR1 MTURN RGS16 PKM H2AZ2 ATF3 FTL SRSF7 ATP5IF1 SOX9 EFEMP2 WSB1 CCL4L2 ANXA3 SOD2 NFKBIA ACTN4 APOE PPIB C12orf75 PHLDA1 JPT1

Column: 41421_2022_459_MOESM19_ESM.xlsx-Sheet1-Unnamed_11
Caption: reflected common expression programs that varied within multiple samples (Fig. 4a and Supplementary Table **S9**)  Supplemental Tab S9
Genes (55): IER2 TUBA1C RPL13A HLA-C CA4 LGALS1 TMSB10 PLEKHH2 ITGA5 IFITM3 SNRPD3 RPL7 FOS IFITM2 C1S IRF1 P4HB ATP6V0B GADD45A SCGB1A1 RPS3A ANXA2 PTN RPL34 SLC25A37 ITM2B DUSP1 ARPC2 RPS3 SET GSTP1 ANXA1 TMCO1 NDUFA1 APOD DDX5 KRT19 RPS15A SOD2 JUNB CKB KRT10 COXFA4 GOLGA4 ANGPTL4 MYDGF GNAS CXCL8 KLF5 AHI1 CKS1B PTMA IER3 DUSP23 HMGN2

Column: 41421_2022_459_MOESM19_ESM.xlsx-Sheet1-Unnamed_12
Caption: reflected common expression programs that varied within multiple samples (Fig. 4a and Supplementary Table **S9**)  Supplemental Tab S9
Genes (52): NABP1 MYADM RPL26 UQCR10 CAPZA2 C3 CYBA CSNK1A1 RPL31 IFITM2 RPL7A JPT1 MYDGF RPL30 TMSB4X MGLL CALM3 RPL10A CHPF BPIFA1 FOS ZFP36L2 BHLHE40 PABPC1 RGS16 CALR IGFBP7 DYNC2I1 SPP1 SRM DUT MICOS10 SOD2 HSPA1B ARPC3 IER2 CD74 DDIT3 N4BP2L2 C11orf96 LGALS1 CD320 COX7A2 IRF1 TUBB HNRNPA2B1 FNDC4 TXNDC17 RND3 RPL9 ARPC1B PIGT

Column: 41421_2022_459_MOESM19_ESM.xlsx-Sheet1-Unnamed_13
Caption: reflected common expression programs that varied within multiple samples (Fig. 4a and Supplementary Table **S9**)  Supplemental Tab S9
Genes (52): MT1X CLEC18A COPE TUBB RPL26 B2M COX17 ZFP36 RPS23 SGK1 ATP6V1B2 PTMA ABL2 SEC61G RPL35A FTH1 PPP1R3C SLC25A37 EMP3 MGST1 SSR4 TM4SF1 RPL23A HMGN2 DEK IER3 LCN1 PNISR KLF6 GADD45B SRP14 ACAN NUPR1 TIMP1 GADD45A TUBA1A SH3BGRL3 RPS3A EPB41L2 CALR HMGB2 RPL11 CCL3 C1orf122 ANXA2 PON2 HLA-DPA1 FMOD EGR1 UQCR11 NDUFC1 TXN

Column: 41421_2022_459_MOESM19_ESM.xlsx-Sheet1-Unnamed_14
Caption: reflected common expression programs that varied within multiple samples (Fig. 4a and Supplementary Table **S9**)  Supplemental Tab S9
Genes (53): EGR1 HLA-DRB1 HEXIM1 ATP5ME BTG2 TMEM106C RPL31 CALM2 NFATC2 JUND MGST1 COL11A1 RPS8 CSTB PPP1R3C ANGPTL4 RAB3B PTMA DUSP1 SON SERF2 HTRA1 RPL10 RPS2 SUMO1 ANXA5 IGFBP6 MCM7 TPM4 PPP1R15B PRDX4 ATP5MK CYBA MRGPRX3 RPS27 SQSTM1 BDP1 POLR2L TMEM59 TMED9 ABL2 SGK1 TRA2B RPS13 H2AZ2 NDUFB3 LGALS1 S100A10 RHOB DST UQCR10 CTSB DTYMK

Column: 41421_2022_459_MOESM19_ESM.xlsx-Sheet1-Unnamed_15
Caption: reflected common expression programs that varied within multiple samples (Fig. 4a and Supplementary Table **S9**)  Supplemental Tab S9
Genes (57): FUS ZFP36L1 RPL5 COX7B LGALS1 EMP3 RPS25 HLA-C RPS13 KLF2 TUBB4B RARRES1 NR4A1 SERPINE2 C1orf122 ITGB1 CLEC18A MIDN EMC7 KLF6 SBDS TMSB10 TLE5 LSM4 JUND PABPC1 PTMA ATP5PF H2AZ2 DYNLRB1 SLC25A37 HNRNPA2B1 HTRA1 RPL32 PPIB DUSP1 NDUFB2 SH3BGRL3 RPL34 ACTN4 KRT8 ATP6V0B RAB38 TRIB1 BRD2 S100A6 NUDT1 MDK HILPDA PLAC9 SRP14 IFITM3 MACF1 RPL30 HSP90AA1 SNU13 RPL36A

Column: 41421_2022_459_MOESM19_ESM.xlsx-Sheet1-Unnamed_16
Caption: reflected common expression programs that varied within multiple samples (Fig. 4a and Supplementary Table **S9**)  Supplemental Tab S9
Genes (52): THY1 S100A11 ABL2 ARID1B CEBPD FUS CCL4 DTYMK COXFA4L2 FTL RPL10 ATP5F1E CCN2 UQCR11 RARRES2 WFDC2 ATP5MK C1R RPL7A DNAJB1 PTRHD1 TUBB4B CTSL NUCB2 RPS12 IL13RA1 CKS2 RPL35A CD63 PEBP1 ZNF638 RPL26 KLF2 CALU GYG1 RAN LGALS1 CKAP4 HSPA1B DBI NDUFB2 WSB1 APOD TMEM205 LAPTM4A NFKBIA MEAF6 S100A10 TGFBI CDKN2A DPYSL2 PPP1R15A

Column: 41421_2022_459_MOESM19_ESM.xlsx-Sheet1-Unnamed_17
Caption: reflected common expression programs that varied within multiple samples (Fig. 4a and Supplementary Table **S9**)  Supplemental Tab S9
Genes (52): PNRC1 AIF1 TYMP DDX17 IER2 PTMA N4BP2L2 PCM1 SLC25A37 YWHAH CAVIN1 SQSTM1 H4C3 EZR BBLN EIF4A2 TMSB4X CD81 RPL15 IL6R DYNLRB1 ZRANB2 CCL4 GADD45B SCRG1 RPA3 RPS4X DAD1 CKAP4 PPP1R15A RPS7 EPYC EEF2 RPS14 CENPX ZFP36 ACSL3 SNX3 CYBA KLF2 TUBA1A S100A6 S100A11 COX8A SNRPB ABI2 ATP5IF1 JUND DBI ARF4 SSBP1 SRGN

Column: 41421_2022_459_MOESM19_ESM.xlsx-Sheet1-Unnamed_18
Caption: reflected common expression programs that varied within multiple samples (Fig. 4a and Supplementary Table **S9**)  Supplemental Tab S9
Genes (52): DTYMK MAFF RPS12 TMSB4X PRDX4 FLNA S100A6 FOSB NDUFC1 MICOS10 H2AZ1 DNAJB1 GNG13 RPS18 HSPA1A BZW1 COL11A2 FCGRT RPL13 ARL6IP1 CALR SH3BGRL3 COXFA4L2 RPS23 PGP PCNA RAN SPTBN1 EMP1 MYC ASAH1 ATP5MC1 ATP6V1B2 ID2 FMOD MGST1 CCL4L2 FOS TMBIM6 SPP1 NDUFAF8 RPS14 RNF7 KDELR3 ITGA5 SON FUS RPL35A YWHAQ ABI2 CCNL2 TIMP1

Column: 41421_2022_459_MOESM19_ESM.xlsx-Sheet1-Unnamed_19
Caption: reflected common expression programs that varied within multiple samples (Fig. 4a and Supplementary Table **S9**)  Supplemental Tab S9
Genes (55): KTN1 SIRAL2 NDUFAB1 NBDY MMP3 DTYMK GOLGA4 LAPTM4A COX6C NUCB2 CENPX SQSTM1 CALU RPS14 ATP5MF GTF2I EFEMP1 VDAC1 HSPA1B MAFF CCND1 REXO2 HMGB2 ABCA1 DSTN ADM DUSP4 FTL RHOB ANXA5 LGALS3BP RPS3A TMSB4X NDUFAF3 SPINT2 RPL6 RPS3 EGFLAM SELENOW RPL30 VKORC1 C1R ARGLU1 RPL11 RND3 THY1 TNFRSF12A TUBB4B CEBPD CTSD ID2 RBM25 TMCO1 ITGA5 ATF3

Column: 41421_2022_459_MOESM19_ESM.xlsx-Sheet1-Unnamed_20
Caption: reflected common expression programs that varied within multiple samples (Fig. 4a and Supplementary Table **S9**)  Supplemental Tab S9
Genes (55): LUC7L3 TMSB10 RPS3 KLF10 RPS4X SGK1 ACTG1 NPC2 JCHAIN FOSB ARL6IP1 RNASE1 NBDY IFITM3 RHOC RPL19 HNRNPA2B1 CYCS ITGA3 UQCR11 RPS17 DUSP1 GADD45A PRDX5 MLXIP EIF2S2 NABP1 C1QTNF3 CALM2 BTG1 CD164 COX14 CD81 RPL39L BHLHE40 IFRD1 GNAS UQCRB P4HA1 SRGN VMP1 SOD2 RPS5 RPS20 HMGB1 LMAN2 SYNE1 LDHA PPP1R14B AKAP9 PLOD2 CCNL2 PPDPF NACA HEXIM1

Column: 41421_2022_459_MOESM19_ESM.xlsx-Sheet1-Unnamed_21
Caption: reflected common expression programs that varied within multiple samples (Fig. 4a and Supplementary Table **S9**)  Supplemental Tab S9
Genes (54): PDIA3 CENPX CTSL VIM MALSU1 RPL32 VAMP8 TAF10 FUS DST RPS14 HDGF SYNE2 JUNB LAGE3 NFKBIA CCNL1 IFI6 RPL19 CA7 TMEM106C KDM6B DEGS1 GUK1 CD74 LUC7L3 SSR4 EIF4B ATP6AP2 RPL23A BHLHE40 MYADM ID3 PLP2 LMNA LSM5 IGFBP6 IER3 TPT1 ATP5MC3 ISCU CTSC SRP9 RPL5 NUPR1 FOS MDM4 CHPF SAT1 TERF2IP C1R ARL6IP1 YWHAE NT5DC3

Column: 41421_2022_459_MOESM19_ESM.xlsx-Sheet1-Unnamed_22
Caption: reflected common expression programs that varied within multiple samples (Fig. 4a and Supplementary Table **S9**)  Supplemental Tab S9
Genes (54): PPIB CDC42EP3 RPS18 RPL36A FGL2 SH3BGRL3 TMSB10 FKBP10 RANBP1 FLNA RPS17 YWHAZ GATAD1 ID3 RPL29 RPS3 GRN AP2S1 NUPR1 SERPINB1 PRSS23 SF3B1 PTMS RPL30 RCN1 SOX4 GADD45GIP1 COX14 RPS4X CMYA5 COX7A1 HSPA6 HES1 LAPTM4A PNISR SEC61G CD74 RPA3 VIM ADI1 DDX5 TRIB1 RPS26 CAPG TOB1 GTF2A2 HDGF TMBIM4 RHOC DDX21 ENO1 TRMT112 EIF4G2 BTG2

Column: 41421_2022_459_MOESM19_ESM.xlsx-Sheet1-Unnamed_23
Caption: reflected common expression programs that varied within multiple samples (Fig. 4a and Supplementary Table **S9**)  Supplemental Tab S9
Genes (53): NME2 RPS2 MGST1 TAGLN2 RPS27A CLIC1 DUSP1 C1QTNF3 COX7A2 AHNAK CCNL1 GNG13 MT1E NDUFC1 PDIA6 SELENOW PRSS23 CALM3 H4C3 RPS5 KRT10 FN1 AAK1 FOS SELENOP RPL19 CYP1B1 CAV2 BHLHE40 LRRFIP1 LUM ZMAT1 UQCRQ SQSTM1 RPL11 LSM4 MESD H2AZ2 HES1 PPP1R15A RND3 LY6E AEBP1 MYL6 TAX1BP1 RSRP1 PPP1R14B MRPL41 HLA-A PPP1R3C ZNF292 RPL37 NDUFV2

Column: 41421_2022_459_MOESM19_ESM.xlsx-Sheet1-Unnamed_24
Caption: reflected common expression programs that varied within multiple samples (Fig. 4a and Supplementary Table **S9**)  Supplemental Tab S9
Genes (54): RPL35 GADD45A CDKN1A ATP6AP2 SYNE1 BEX4 IGFBP7 FUS OGT SRP14 THY1 HDLBP COX7A2 CALM2 IFT57 NKTR RPS26 IFI6 PLOD2 SNX3 ID3 RPS6 COX7A1 TMSB4X ZFP36L1 EIF4B EZR RPS12 MIDN RAN TUBA1C RPS27 NR4A1 RBM25 PDGFRL TSPYL2 WEE1 UBB RPL10 HSPA1A C19orf33 KLF10 COMT NACA NUPR1 SGMS2 CTSL ACTB PLAUR COX5B TPI1 DAD1 PFDN2 PDLIM4

Column: 41421_2022_459_MOESM19_ESM.xlsx-Sheet1-Unnamed_25
Caption: reflected common expression programs that varied within multiple samples (Fig. 4a and Supplementary Table **S9**)  Supplemental Tab S9
Genes (52): KLF4 S100A10 CEBPD TXN GSN C11orf96 KDELR2 SRRM2 MIDN RPL8 ZNF207 RPS3 HMOX1 ACTB RRAS S100P PDIA6 ATP5PF SRSF11 IER2 BCAP31 NME1 SELENOW DUSP1 HMGN2 OAZ1 MYADM LSM5 RPS4X BSG ZFP36L2 PTMS KLF2 SEC62 PCSK2 YBX1 AKAP9 TGFA JPT1 ID2 ERC1 TOB1 RAN RPL32 CALR S100A13 TUBB RPL11 FRMD6 SLPI GAPDH COX6C

Column: 41421_2022_459_MOESM19_ESM.xlsx-Sheet1-Unnamed_26
Caption: reflected common expression programs that varied within multiple samples (Fig. 4a and Supplementary Table **S9**)  Supplemental Tab S9
Genes (54): NDUFAF8 TAGLN SRSF2 HDDC2 PDIA6 RAB1A RPL21 PFN1 HMOX1 RPS25 DNAJA1 HLA-DRA RPL31 ARL6IP5 SOX6 TSPO MAFF CCNL1 SOCS3 CEP350 EMP2 SNRPN JUND ZFP36L2 RPL35A RPL29 ILF2 GATAD1 ENO1 LDHA CHI3L2 LSM4 AHI1 NDUFB1 TXN SYNE1 ACTB BTG2 TGFBI VMP1 GPRC5A NFE2L2 RPS18 CCL3L1 POLR2K DEK ATF4 MRC2 FTH1 TMBIM4 TPM4 COX8A LGALS3 SDF4

Column: 41421_2022_459_MOESM19_ESM.xlsx-Sheet1-Unnamed_27
Caption: reflected common expression programs that varied within multiple samples (Fig. 4a and Supplementary Table **S9**)  Supplemental Tab S9
Genes (55): BTG2 C1QB NDUFA6 CD81 SRSF2 HIGD2A SDC4 NAA38 ARF1 SSR4 COXFA4L2 PRDX3 PTMA EPB41L2 TAGLN2 RHEB RPS4X CTSD RPL14 JUND PRELP PRKAR1A RANBP2 LMNA DAB2 WSB1 SNX3 RPL10A EGR1 SERF2 N4BP2L2 S100A10 PTMS COL1A2 RPL7A HMGB1 DCTN3 WTAP RPLP0 S100A11 RHOC ATF3 NDUFA13 HNRNPA2B1 CYCS ACAN HSPA8 TMED9 TUBA1A TES TUBA1B TRIB1 KLF10 RPL32 CEBPB

Column: 41421_2022_459_MOESM19_ESM.xlsx-Sheet1-Unnamed_28
Caption: reflected common expression programs that varied within multiple samples (Fig. 4a and Supplementary Table **S9**)  Supplemental Tab S9
Genes (54): ARL4A PLIN2 NDUFB2 HOPX CHI3L1 EEF1A1 RPL23 LGALS1 PSMD8 SRSF7 SSBP1 SNRNP70 PLP2 RPA3 DNAJB1 KLF4 CENPX RPL10 ZFP36L1 TAGLN2 TUBB4B COL6A3 ATP6AP2 TM4SF1 MTHFD2 HSP90B1 MCL1 XAF1 RPS15A NDUFB7 SYNM CKS2 CTSL ENO1 NDUFB3 IFRD1 LUC7L3 GPNMB MAFF CITED4 RPL29 ZNF207 PTMA ATF3 RPL31 TMEM59 RSRP1 TMED9 CNIH4 MIF C12orf75 RPN2 ADIRF C19orf33

Column: 41421_2022_459_MOESM19_ESM.xlsx-Sheet1-Unnamed_29
Caption: reflected common expression programs that varied within multiple samples (Fig. 4a and Supplementary Table **S9**)  Supplemental Tab S9
Genes (56): RPL21 RPS10 JTB MKLN1 LRRFIP1 ODC1 TNFRSF12A RPL3 HLA-E CTSL NR4A2 CHD9 UQCR11 LSM4 CDKN2C RPL13A TSC22D1 POMP TMEM208 LMNA TUBB COX8A LY6E TUBB4B NABP1 FTL PFN1 NPM1 PIM1 GUK1 GATAD1 RBM25 SPINT2 RAN NDUFA13 PLOD3 DUSP1 RPL19 CTSD ITGAV FOSL2 DUSP5 ANXA1 PPP1R15A NDUFA5 CD63 ADH5 EEF1B2 CHI3L2 CXCL8 NDUFB3 H2AZ2 GIGYF2 NDUFA3 ICAM1 THY1

Column: 41421_2022_459_MOESM19_ESM.xlsx-Sheet1-Unnamed_30
Caption: reflected common expression programs that varied within multiple samples (Fig. 4a and Supplementary Table **S9**)  Supplemental Tab S9
Genes (55): ROMO1 SELENOS MYH9 RPL36A CTSL PSME1 PHF3 LUC7L3 TUBB4B CAVIN1 RPS8 ATRAID GJA1 GAPDH NPM1 IFRD1 YBX1 RAB3B NME1 RPL35A C1R ELOB HSPA8 PLOD2 FOXC2 NFKBIA NAMPT TRA2A N4BP2L2 LY6E DEK AKAP9 ARL5A RPL29 RPL11 ERH SKP1 TAX1BP1 ATP5F1E ITGB1BP1 C1QTNF3 ZRANB2 SNORC MRPL20 TMEM106C IFITM2 KLF4 ZNF207 DEPP1 FOS MT1G C1S PRSS23 MT1X TPM3

Column: 41421_2022_459_MOESM19_ESM.xlsx-Sheet1-Unnamed_31
Caption: reflected common expression programs that varied within multiple samples (Fig. 4a and Supplementary Table **S9**)  Supplemental Tab S9
Genes (55): NKTR C19orf33 TXNIP PSMB6 ZBTB43 ARL6IP1 CFL1 SOD3 PSMB8 RPL27A COX20 EIF4B RPL34 ZNF207 TUBA1A RPS26 PCNA IL6ST RPA3 BCL3 ENO1 RPL24 COL3A1 CCNL1 PRRC2C CTSD NDUFC1 PNRC1 HNRNPH1 TAGLN2 RPL10 RPL32 CXCL2 COX7B CD99 IER3 SNRPG PER2 C1QTNF3 PPP1R15A LRPAP1 FAM133B PLAC8 SLC44A1 MDM2 SRSF2 SF1 ARPC2 LAPTM4A DNMT1 RPS13 PDIA3 TMCO1 IGFBP6 PMP22

Column: 41421_2022_459_MOESM19_ESM.xlsx-Sheet1-Unnamed_32
Caption: reflected common expression programs that varied within multiple samples (Fig. 4a and Supplementary Table **S9**)  Supplemental Tab S9
Genes (55): HSPE1 TMED2 FMOD C1S RPL7 COPS9 UBB RAB2A HTRA1 DAD1 RNASE1 COPZ2 RPL9 C11orf96 RPL38 ITGA3 GSTO1 ATF3 CCL4L2 RPL18 ANKRD11 RBX1 NFKBIA GATAD1 HMGN1 FOSL2 BSG RPS5 DPYSL2 RRBP1 CDKN1A CEBPB AKR1B10 RHOB RPL35A S100A11 MYL6 LY6E HDDC2 SLC25A37 OLFML2A SRSF11 MCOLN3 MRPS6 GOLGA4 DNAJA1 EEF2 COX5B EZR SNRPB CCNL1 PLP2 PRDX1 IRF2BP2 LDHA

Column: 41421_2022_459_MOESM19_ESM.xlsx-Sheet1-Unnamed_33
Caption: reflected common expression programs that varied within multiple samples (Fig. 4a and Supplementary Table **S9**)  Supplemental Tab S9
Genes (56): IER3 GYPC RPL8 NEU1 NR4A1 YWHAG PPIB SERTAD1 GLUL COX7B EEF1B2 CEBPD MYADM PLAC8 DEK PFN1 CAVIN1 CDK13 RNF181 LENG8 TRA2A OAZ1 N4BP2L2 ABI2 SLC25A3 RPS10 ITGB1BP1 ITPRIP TXNDC17 MLEC RPL12 OSTC PKM SCAND1 DBI S100A10 CAST GUSB RNASET2 RPL10A CD24 MIA3 PDIA6 JUNB PSAP ANP32E ZFP36L1 TUBA1A PTMS ZNF638 C1QTNF3 NDUFA1 FAM133B S100B PLAAT4 SOD2

Column: 41421_2022_459_MOESM19_ESM.xlsx-Sheet1-Unnamed_34
Caption: reflected common expression programs that varied within multiple samples (Fig. 4a and Supplementary Table **S9**)  Supplemental Tab S9
Genes (56): ATP5F1B PNISR ITGB1BP1 SFT2D1 ITM2B RPL13 SHC1 RPS15A JMJD1C PHLDA2 ANGPTL4 TOB1 KDELR3 LUC7L3 PLP2 NBDY MYC TGFBI CHI3L2 SHH MAFF ATP5MG ARPC1B TUBA1A AHNAK2 RPL15 CAPG PON2 TBXT RAB3B NUCKS1 RPL17 SNCG ATP5MF HNRNPAB RORA ACTG1 C1QC NR4A1 RPL37A GUK1 SRSF7 HSPE1 TKT NDUFS6 TRIB1 ROMO1 PRSS23 DYNLL1 HMGB1 RPN2 CCNL1 POLR2L ATM CCDC80 RBM39

Column: 41421_2022_459_MOESM19_ESM.xlsx-Sheet1-Unnamed_35
Caption: reflected common expression programs that varied within multiple samples (Fig. 4a and Supplementary Table **S9**)  Supplemental Tab S9
Genes (53): LENG8 MMP19 DBI ATP5PF GBP2 CAVIN3 TMEM106C HNRNPH1 PFN1 TPM3 S100A6 OSTC GPX4 ATP5MC3 NEDD9 SLC38A2 ZFP36L2 INTS3 AKAP12 HSPG2 TPI1 MYL6 RPL24 RPL15 HP1BP3 COPZ2 HPCAL1 RPL4 VMP1 H3-3B REEP5 CALM3 CYP27A1 ACAN RPS2 HSP90B1 RPL37 PPIA YWHAQ KLF2 SPCS1 FMOD RPS13 ITM2B RAC1 RPS14 MGST1 FTH1 H2AJ NDUFA1 KRT18 NEDD8 CCN1

Column: 41421_2022_459_MOESM19_ESM.xlsx-Sheet1-Unnamed_36
Caption: reflected common expression programs that varied within multiple samples (Fig. 4a and Supplementary Table **S9**)  Supplemental Tab S9
Genes (58): RPL18 NUCKS1 NKTR AKR1B10 CBX3 TAGLN PPP1R15A FN1 PRELID1 FAM20C PLIN2 ANXA1 ATP5MF NFKBIA TMEM59 CDKN1A CALM2 LYST TIMP1 BLOC1S1 RPS3A RPS9 MCL1 TF PGK1 PDIA6 EMC7 BPTF RPS10 TYROBP RPS27A UBXN1 NNMT UQCC2 SRSF5 IRF1 MYL9 TAGLN2 CLTA SRA1 COPS9 ISCU SELENOP ARPC3 TPI1 ARGLU1 RHOB ZNF638 LMNA MIEN1 LDHA IGFBP2 RPL15 DYNC1LI2 DUT S100A1 NDUFB1 CD59

Column: 41421_2022_459_MOESM19_ESM.xlsx-Sheet1-Unnamed_37
Caption: reflected common expression programs that varied within multiple samples (Fig. 4a and Supplementary Table **S9**)  Supplemental Tab S9
Genes (54): RAB13 LSM4 ENO1 RRAS NEDD4L LAGE3 SRSF2 DNAJB1 PTMS HMGB2 CALR SNX3 PKM NDUFA7 BHLHE40 XBP1 DYNC1LI2 TMBIM6 ADIRF SNRNP70 NDUFAF8 NDUFB8 MACF1 MT1X NR4A1 COX7A1 TPI1 RPS15A UBL5 RBM39 CD14 DCTN3 SFPQ IGFBP2 RER1 EMP3 ACTN4 ARPC2 MRPL33 PRDX4 ATP6V1F RPL19 TCEAL9 RPL13 GAPDH RPL36A AKAP12 UQCR10 COL1A2 TIMP1 DUT SERTAD1 HNRNPA2B1 B2M

Column: 41421_2022_459_MOESM19_ESM.xlsx-Sheet1-Unnamed_38
Caption: reflected common expression programs that varied within multiple samples (Fig. 4a and Supplementary Table **S9**)  Supplemental Tab S9
Genes (57): MTLN EMP1 TMEM147 TRA2B TF UCHL1 S100A16 NDUFC2 BHLHE40 MORN2 ARID5B PRELP ETS2 NDUFB2 SQSTM1 NIN MACF1 COX7B CMC2 UGP2 CHI3L2 MCL1 ROMO1 GLUL DSTN RBM39 ID1 PIK3R1 PON2 DCN REEP5 SLC38A2 ARRDC4 FAM89A HLA-DRB5 RHOA UPF2 RPL10A GOLGB1 TRIM56 RPS25 ZC3H12A IER5 RPL24 COPZ2 MCM3 CEBPB HNRNPA1 MORF4L1 CKLF RPS9 RPS2 FGL2 MZT2B HSPB1 RPS27A ARL6IP5

Column: 41421_2022_459_MOESM19_ESM.xlsx-Sheet1-Unnamed_39
Caption: reflected common expression programs that varied within multiple samples (Fig. 4a and Supplementary Table **S9**)  Supplemental Tab S9
Genes (56): TMSB4X RPS12 MARCKS PGK1 RPL22 SCN1B RPL34 COBLL1 PSMB3 FNDC4 RPS21 BOLA3 RPL37 HSPH1 COL11A1 SLC12A2 LGALS3 RHOB TMA7 MRPL40 RPN2 GADD45GIP1 PDIA3 KLF6 RPS7 RHEB CFL1 PRDX4 CTSB EIF4A2 PTPRN2 ATP5ME HSBP1 YBX3 CYBA SGMS2 ISCU CFH FGL2 GOLIM4 LSM3 NUCKS1 HSP90B1 HSPA5 TUBA1A YWHAH ZFP36 ADAR LMNA ERRFI1 SFPQ RGS16 GCLM RPL37A H2AZ2 DHRS7

Column: 41421_2022_459_MOESM19_ESM.xlsx-Sheet1-Unnamed_40
Caption: reflected common expression programs that varied within multiple samples (Fig. 4a and Supplementary Table **S9**)  Supplemental Tab S9
Genes (57): C12orf75 UBC RNF213 YWHAH CARD16 DBI ABI3BP SKA2 MGLL LPIN3 RHEB LMNA LRP1 EIF3J KLF6 RPL18A RRBP1 PLIN2 TMCO1 KDELR1 CLIC1 NEDD9 GNB2 RPL9 SELENOS LDLR HILPDA TPI1 CALM1 RPS16 TUBB4B TCF25 SRSF7 GALNT3 PSAP HNRNPH1 IRF1 NAP1L1 RPL36AL PPP1R15A ARID1B PSME2 NFKBIA RNASET2 SRSF11 CCL4L2 RPL24 SEC61B SKP1 RPS17 RPL22 SNF8 TNNC1 KDELR2 LY96 ATP9A TXN

Column: 41421_2022_459_MOESM19_ESM.xlsx-Sheet1-Unnamed_41
Caption: reflected common expression programs that varied within multiple samples (Fig. 4a and Supplementary Table **S9**)  Supplemental Tab S9
Genes (58): SEPTIN7 EZR MMP19 NOP10 RPS16 PIM3 HSBP1 YWHAQ NKTR APP UBB EFEMP1 GOLGA8B CD9 HNRNPU TRA2B HINT1 MSN RPL28 S100A11 RPS20 ATP5MC1 MRC2 KLF5 MIF ARID5B IL6R CHD4 HNRNPH1 EDF1 UBE2G2 ATOX1 EMP3 DOCK5 ATP5F1E MORF4L2 NFKBIA RANBP1 PPIC PSAP RPL23 PKM RPS18 ANAPC11 POLR2K C11orf96 CIRBP EFNA5 ZFP36L1 MAP4K4 DNAJB1 MDK TGFA NDUFC2 RPL8 PGAM1 OS9 HSPH1

Column: 41421_2022_459_MOESM19_ESM.xlsx-Sheet1-Unnamed_42
Caption: reflected common expression programs that varied within multiple samples (Fig. 4a and Supplementary Table **S9**)  Supplemental Tab S9
Genes (54): GABARAPL2 CAV2 ITM2B RPS27A TPM4 ANKRD36C PON2 ZRANB2 ATP5F1E ATP5PF HOPX DUSP4 PSMA1 PLK3 HVCN1 KMT2C RPL12 RAB20 CCL2 TSPYL2 CD9 PRDX2 EEF1A1 ATP1B1 JUN CREBZF MIDEAS DYNLL1 RPL14 GADD45A HMGB1 ID1 C1S TPI1 RPL8 MRPL33 TXNDC17 PKM HSPA1A NDUFAB1 CALM3 ZFP36L2 IFRD1 CFH MYDGF REEP5 CLIC1 ILF2 GPX4 LMNA CYBA MAP3K20 AP2S1 LIMA1

Column: 41421_2022_459_MOESM19_ESM.xlsx-Sheet1-Unnamed_43
Caption: reflected common expression programs that varied within multiple samples (Fig. 4a and Supplementary Table **S9**)  Supplemental Tab S9
Genes (58): POLR2J DDX3X COMMD4 MZT2A CCNL1 TMBIM6 CAPG LBH PSME2 MSMP UQCRB MMP19 RPL18 CNN3 TTC14 HSP90B1 NPC2 CNIH4 SAT1 ARPC1B NDUFA2 SRP9 OGT DDX39A SEC31A TRAF4 AP2S1 ARID1B HSPE1 VKORC1 EGR1 RNASE1 FCGRT PPIC AKR1B10 MCL1 RPL34 ARPC1A HSPA1B RAPH1 ASH1L CAVIN3 RPL37A MIEN1 PPIA RPS7 PRSS23 SLC4A11 RBM39 TSPAN7 CSRNP1 TM4SF1 RSRP1 ATP6AP2 PDIA3 RPL6 TRMT112 RPS27A

Column: 41421_2022_459_MOESM19_ESM.xlsx-Sheet1-Unnamed_44
Caption: reflected common expression programs that varied within multiple samples (Fig. 4a and Supplementary Table **S9**)  Supplemental Tab S9
Genes (56): CCNL2 PPP1R14B HSPA8 GADD45GIP1 RPL3 RPL37A EMP3 SSR2 TRA2A POLR2L ZFP36L1 TMEM59 SELENOH FUS C19orf53 NDUFC1 MYL6 MIDN EFNA1 PFN1 GABARAPL2 CBX5 RRBP1 ANXA2 MRC2 HSPD1 CRY1 SNCG ATP5MF RPL24 PRELP TPT1 EID1 NEDD9 RHOB TCF25 TMEM259 BRD2 CTSC PLAAT4 HNRNPU CD151 EMP1 CARHSP1 P4HA1 VMP1 COX6C HACD3 MMP3 CAPNS1 MGST3 C1S RPS5 RPL18A SCCPDH HSP90AB1

Column: 41421_2022_459_MOESM19_ESM.xlsx-Sheet1-Unnamed_45
Caption: reflected common expression programs that varied within multiple samples (Fig. 4a and Supplementary Table **S9**)  Supplemental Tab S9
Genes (57): NDUFA1 TRMT9B CEBPB CITED4 ANAPC11 MYL12B DBI C5orf15 IGFBP2 MIDN CXCL14 MYL6 CD47 RPS15A DCN ELOB NR4A1 CNIH4 ATRAID RND3 SPAG9 HSF4 FAM20C NACA CDKN1A MRPS33 TPM4 MLEC HSPA1B SORBS2 RPS29 FUNDC2 UGP2 GRN DEK S100A16 CALU AP2S1 FUS ZNHIT1 PPP1R14B IFI6 ABL2 SOX9 RPL39 NDUFA5 SLC38A2 RPL31 MYADM ZEB2 TRMT112 HMGN2 FN1 DUSP1 RPL19 RPL22 MIEN1

Column: 41421_2022_459_MOESM19_ESM.xlsx-Sheet1-Unnamed_46
Caption: reflected common expression programs that varied within multiple samples (Fig. 4a and Supplementary Table **S9**)  Supplemental Tab S9
Genes (53): EMP2 CALM3 GPATCH8 TM4SF1 TUBB4B NFKBIA RPS25 PDE1A RNF213 BZW1 TRMT112 PRNP MCUB PHPT1 NDUFA2 RPL18 HSPB1 MDM4 EFEMP1 CHCHD2 PGM1 DYNLL1 TXN OGA PTGES3 RPS27A MIA RPL39 COX7A2 SELENOM SCRG1 ZFP36L1 COX7C HINT1 GLUL IER5 PHLDA1 COX6C SPCS2 H2AX BCLAF1 CKB JUND HMGA1 ANXA1 TGIF1 DDX21 PRDX6 CFL1 RPS7 ATP6V0E1 KLF6 MATN2

Column: 41421_2022_459_MOESM19_ESM.xlsx-Sheet1-Unnamed_47
Caption: reflected common expression programs that varied within multiple samples (Fig. 4a and Supplementary Table **S9**)  Supplemental Tab S9
Genes (56): RPL37 DDIT4L HMGB1 TMEM160 GTF2A2 RRBP1 HNRNPU BRI3 C19orf33 ATOX1 RPS25 ACADVL VIM PLEC SPINT2 RPL21 SMIM19 TGFBI MARCKS OST4 GTF2H5 PRRC2C PFN1 LMNA RPS10 CCNL1 CD81 SAT1 BEX3 PDIA4 CCN1 COX7A1 ARL4C GPAA1 TPI1 P4HB SRRM2 GAPDH DEPP1 ITGA3 DDRGK1 RPL39 CHST12 TMCO1 CEBPB NR4A1 CALM1 LY6E S100A11 CHD1 RPL6 MDM2 SLC2A1 CCNI RPL31 PNN

Column: 41421_2022_459_MOESM19_ESM.xlsx-Sheet1-Unnamed_48
Caption: reflected common expression programs that varied within multiple samples (Fig. 4a and Supplementary Table **S9**)  Supplemental Tab S9
Genes (56): SLC16A3 YBX1 MAPKAPK2 ARHGDIA ANXA1 MYL6 HMGB1 MSI2 EIF4B RPL14 SPCS2 CD151 RPL7A SOD2 MRPL41 SLC30A1 NACA ISCU GDF15 SRSF3 RPL4 MYL12A RORA TMSB4X SNRPB GTF2A2 KHDC4 SREK1 LSM5 APP FDPS TM4SF1 HES1 RANBP1 DAB2 RRBP1 BEX2 ODC1 SNRNP70 BOLA3 TUBB2A S100A1 HSP90AB1 OSTC TPM1 BANF1 GUK1 SLC25A37 PAIP2 PSAP RPS16 SNORC PIM1 FAU COL6A3 C1QTNF3

Column: 41421_2022_459_MOESM19_ESM.xlsx-Sheet1-Unnamed_49
Caption: reflected common expression programs that varied within multiple samples (Fig. 4a and Supplementary Table **S9**)  Supplemental Tab S9
Genes (56): SORBS2 DPP7 ABI2 SURF4 RPL21 SLPI HP1BP3 RABAC1 KLF10 TUBB2A CANX GAPDH H2AX MAGED2 THOC6 CA3 BTF3 ZFP36L1 PHLDA1 AUP1 STRAP LAMTOR2 HSPD1 OAZ1 SERF2 SELENOF POLR2F RPL23 GADD45A IFRD1 RHOB GNAS COA3 TAGLN ECI1 RPL11 MYH9 CLTB RPL7 ATP5IF1 SELENOP MGP TOB1 COX8A TPM2 NPC2 ZFAND5 REL SPCS1 NDUFA11 CKS1B RPL17 PDK4 DOCK5 SRRM2 RHEB

Column: 41421_2022_459_MOESM19_ESM.xlsx-Sheet1-Unnamed_50
Caption: reflected common expression programs that varied within multiple samples (Fig. 4a and Supplementary Table **S9**)  Supplemental Tab S9
Genes (58): RPS10 ZFP36L2 RPL29 CDK13 SNCG LENG8 LRPAP1 GJA1 TRIP11 IER5 SELENOW FOSL2 CENPX ATP5MF ANXA2 FAM133B SYNE1 SOX4 RPL9 CLIP1 FN1 ERRFI1 PTMS TAGLN2 ETS1 RPL22 IFRD1 SNRPE TUBB2B BTF3 IFIT3 CALM2 FCGRT PLP2 GUSB GPATCH8 FTL NDUFS5 DBI MT1M PFN1 CPLANE1 S100A9 RPL6 AEBP1 GLG1 SF3B5 KRT8 ARPC5 LGALS3 EIF5A BCL7C YWHAQ COPE AKAP9 CLIC1 RPS2 CTSB

Column: 41421_2022_459_MOESM19_ESM.xlsx-Sheet1-Unnamed_51
Caption: reflected common expression programs that varied within multiple samples (Fig. 4a and Supplementary Table **S9**)  Supplemental Tab S9
Genes (56): MTDH YPEL2 ID4 HSP90AA1 PRDX6 MDM2 TXNIP ANKRD11 MIDN GADD45B TNS3 KHDC4 CSRNP1 RPL17 TGIF1 NDUFB3 CD44 FNDC4 CHD9 QTRT1 RPL22L1 RHOC RPS24 ROCK2 GSTP1 YBX1 RPL36 CRIM1 MYL12B SCCPDH MORN2 TPM3 RPLP0 TGFBI PLIN2 WEE1 SERF2 YIPF3 IRF1 CFL1 RPL41 CEBPB ATP5ME GSTM3 TUBA1A RARRES2 VAMP5 PRSS23 ACTG1 PLD3 BEX3 RPS20 KRT10 COX4I1 APOE HLA-E

Column: 41421_2022_459_MOESM19_ESM.xlsx-Sheet1-Unnamed_52
Caption: reflected common expression programs that varied within multiple samples (Fig. 4a and Supplementary Table **S9**)  Supplemental Tab S9
Genes (57): RPS29 LGALS3BP DDX3X MKNK2 AMD1 REXO2 RPL18A SERPINH1 DYNC1LI2 SEPTIN7 ID1 ITGA5 RSRP1 RPL23 NDUFA13 EMC3 CSTB MTLN RPS7 VMP1 JUN PABPC1 CSDE1 REG1A RPS19BP1 PTMA PTTG1IP COBLL1 PLIN2 ANAPC11 TPM3 RPA3 GADD45B RPS2 RND3 MORF4L1 SIVA1 SFPQ UBE2N RNASET2 RPL10A CALM2 PKM ARGLU1 ARPC1B TPT1 HSPB1 SOX9 DYNC2I2 COX5B SELENOS PRDX5 SLC20A1 POLR2I CTSB APP CBR1

Column: 41421_2022_459_MOESM19_ESM.xlsx-Sheet1-Unnamed_53
Caption: reflected common expression programs that varied within multiple samples (Fig. 4a and Supplementary Table **S9**)  Supplemental Tab S9
Genes (57): RTN4 RPN2 ENO1 COX6B1 FOSL2 UBL5 ATP6V0E1 CITED2 SULF2 UACA B2M ATP5MC1 CLU PCNP PLP2 CALD1 ACSL3 RPS4Y1 CYCS ATP5MC3 EIF3E STING1 ANXA1 TES RPS5 GSN RPL23A TMBIM6 FGF1 BTG1 DYNC2I1 TUBA1C RPS15 AFF1 MRGPRX3 SOD1 SLC25A37 TRA2B RPL12 CEBPB LRRC59 CCND1 MKLN1 EID1 RPS18 GCC2 RAN POLD4 NDUFB2 SLC38A2 TMEM106C HSBP1 ATP5ME AEBP1 CAVIN1 PSMA7 HIF1A
